Source: Rummagene, which extracts columns of genes from supplementary tables. Genes are given as human symbols even where the study used another organism, and not in the table's order.

Genes (1060): PPIG, CFL1, NME2, MTDH, RPL15, EPB41L3, RAPGEF2, FLNA, CEP78, DDX41, EIF4B, TECR, SMCR8, HUWE1, TUBB, SUGT1, MCAM, ANKS1A, GTF2I, CNTRL, GOLGA3, SND1, PDZD8, ADD3, EPRS1, RPS17, BRD7, GAPDH, SF1, POLD1, RPL23, CEP250, BCOR, DDX27, TANC1, CHD8, ADAMTS1, SNX2, RHEB, TMPO, FNDC3A, RPL23A, ANKRD50, RPL36AL, SRPRA, ABCD3, EXOC2, ARGLU1, NONO, MCL1, CPSF3, CCDC47, CTPS1, RPL13, DDHD2, RPS27L, PAK4, RPS16, EMC8, LRBA, NUMBL, RBM25, NASP, KPRP, WWOX, DPYSL4, FARSA, RHOA, CDC42BPA, GAPVD1, EIF3B, CD2AP, FAM91A1, WDR3, ATG2B, UNC45A, GDI2, SEC63, EIF4G2, STEEP1, ZNF318, RPL36, TBC1D2B, MYO9A, PGRMC1, MYO1E, DNAJC1, IGBP1, OSBPL8, HNRNPK, MAP4K5, CEP135, CEPT1, RRP1, IDH2, UBE2O, VDAC3, RPL35, UPF2, XPO5, OGT, TLN1, GARRE1, TFRC, RPL26, PCNP, PSMD4, NDUFAF2, AGK, TMEM109, RAP2C, SAP30BP, NEK9, NUP107, BICD1, MYO18A, RPL4, CALD1, C1orf35, NSA2, HSPA1B, NTPCR, HDLBP, PCCA, RPS4X, TBR1, AGAP3, IRS4, TAGLN2, PDCL, REPS1, G3BP1, TBC1D23, DNAJC7, SRRM1, CXADR, MARCKS, DENND4C, TOM1, RPS15A, MIEF1, SEC23IP, TSR1, ERC2, BOD1L1, TFCP2, MTARC1, KIF7, GCC2, AP2B1, MAP4K3, SLIT2, MON2, GCC1, RPL8, PRAF2, PTPN23, FKBP4, MSH6, ANXA2, BCL2L13, RAB11FIP5, STAT1, SNX1, RANBP3, DIMT1, UTRN, WDR77, DSG1, PLD6, RPL17, GTF2H2C, NRDE2, NOM1, IPO7, SEC22B, DHX15, C2CD5, NOC2L, CLINT1, SLK, RPL36A, SPOUT1, CYB5A, PES1, EIF5B, TRIM28, XRCC6, EIF4ENIF1, ARL6IP5, PRKDC, CKAP5, CLCC1, OAT, IFNGR1, TUBA1A, CHM, MYBBP1A, ARFGAP1, ASCC3, VCP, RAB8A, DVL3, TBC1D10B, ATP5MF, ARHGEF40, BIRC6, SLC33A1, ZNF281, BAX, CEP350, GPATCH4, RAD50, SRPRB, ZC3HAV1, UCHL1, EFHD2, SNRNP200, DDX24, KIF11, TMEM131, CHMP7, SEC16A, OCIAD1, COPA, DAXX, PRXL2A, USP32, BRAP, MTHFD1L, SRRM2, KNOP1, EHBP1, RAB3GAP2, CENPE, RIF1, SLITRK5, SEC61B, SLC25A6, RPS23, ALDH3A2, FTSJ3, ITGB1, MFF, SNAP29, LUC7L2, RBM39, PSMD1, ASNS, GCN1, CANX, KPNB1, ANK3, UPF3B, AKAP9, PRSS3, NAP1L4, UFL1, EIF3G, RAI14, RPS27, SMG7, SNAP23, CORO1B, WDR6, PTK2, ARL3, SLC38A2, EPB41, SYNE1, GPN1, RRP1B, SDAD1, PREB, TCOF1, AIP, ARMC10, RPAP3, PDCD5, CAPZB, DDX18, PKM, ZMYM1, ERCC6L, SLC25A1, ZC3H11A, SH3GL1, DCP1A, PRKD3, CHD4, MACF1, MTCH2, N4BP1, EPB41L2, BNIP3, MED1, CDV3, NUP214, STK38, PIH1D1, ETFA, LETM1, JUP, MAP1B, EEFSEC, EPB41L5, PLEKHA5, VPS13A, BOP1, DNAJA2, PNPLA6, MDH2, AFG3L2, NPM1, BSG, OSBPL6, SYNE2, SART1, CPSF6, PABPC1, SSRP1, RPL7, RPL24, DYNC2I2, GIGYF2, VPS13D, ARCN1, VPS13B, ALDH1B1, PALD1, ACBD5, RAPGEF6, CYLD, OXA1L, TARS2, ATG3, RASAL2, PLS3, FMNL3, RBFA, RDX, RBM26, DDX10, GNL2, HDAC5, RPL7A, NUP153, EEF2, GEMIN5, HSPA5, TNRC6B, TBL2, VPS54, USP5, DIAPH3, EPS15, ST13, TTC3, VAPB, PHF8, RPL28, SUCLG1, ELAC2, TTF1, KDM3B, RAB3GAP1, PEX13, CCT8, GORASP2, DLG1, OBSL1, CCT4, RPL32, ANKRD26, POR, FAR1, USP15, IRAK1, PRR11, SNX9, BAG3, JAK1, HSD17B12, TOMM20, TBC1D8B, AVL9, PCBP1, RAP1GDS1, AAK1, PHACTR4, RANBP1, RPS25, C11orf98, SLC1A5, NACA, STMN2, DVL2, CCT2, POLR2A, COPG1, NOP58, INPP5F, DNA2, RAB11B, UBXN4, RPL26L1, TDRKH, USP33, RPS6, GDAP1, CDK5, LARP1, PPFIBP1, HACL2, RPS27A, GART, DSP, NUDC, SLC6A8, GNL3L, DNAJB1, RSBN1, VMA12, UACA, SSR4, TYK2, PRKAR2A, RPL34, ACTG1, USP14, MAP7D3, YARS1, MAGED2, MYO6, ARHGAP17, PEX14, ATP1A1, CRK, PICALM, ERC1, MTX2, RPL22, PRPF40A, PRP4K, SEC62, OSBPL3, GULP1, RAB7A, RPL6, CHD2, CDK5RAP2, LMAN1, NUDT5, TTC4, RABL3, HELZ, SSR1, SLC1A3, PIP5K1A, PDHB, SCRIB, KIAA0319L, CNOT1, DHRS7, HSPD1, ATPAF1, AURKAIP1, TOR1AIP1, MIA3, VANGL2, CDK5RAP3, RTN4, IMMT, ARHGEF12, SLC25A3, LARS1, NAT10, EIF5, RPL38, SLC38A1, PIK3C2A, RAB29, VAMP7, RSBN1L, GOLGA5, UBE2M, DSG2, NF2, HNRNPD, COPG2, RPL19, MTMR1, EXOC5, GOLGA4, PTPN13, SLC25A46, RABL6, XPOT, TIMM50, MICAL3, ABCF1, BCAP31, CCT5, ACBD3, SMARCA4, SLC6A9, CENPF, RPL5, DDX17, SNX4, DYNC2I1, RRBP1, UNC5B, CYB5R1, PHLDB2, FRG1, H1-5, LTV1, NOTCH2, BSDC1, DDX5, RAB1A, RAN, TUFM, FHL1, GPAM, THOC2, APBB1, MTR, UBAP2, STMN1, CCDC59, NUP155, SERBP1, HLCS, PPP1CC, MTFR1, PPFIA1, PGAM5, OCRL, CHMP2B, GOLGA2, PRDX6, PFAS, PRDX1, CRKL, DCD, MRPS12, PARP1, H3C1, PCNT, MPRIP, YTHDF2, RAB5A, RPAP1, EPHA2, NUMB, ACAT1, PTDSS1, ATXN2L, CDK11B, TOP1, RAB11FIP1, RAB11FIP2, ZC3H7A, AAMDC, PLA2G4A, TMCC3, RIOK1, ATP2A2, SCAMP1, RPS14, MRPL34, RPS12, ARHGEF10, DIAPH2, RPS18, XRN1, NOP9, VPS51, EZR, TTC28, ATAD3A, RPL37, RBMX2, UTP20, SNTB2, CNN3, BICD2, UBAP2L, TUBB4B, VKORC1L1, EIF5A, VANGL1, DDX47, NUCLEOLIN, OGA, IGF2R, POLD3, ARL1, TEX2, BUB1B, RANGAP1, RPS3A, RUFY1, MMGT1, NSDHL, TCP1, UBIAD1, CHMP4B, HSP90AB1, RPS19, CISD2, AKAP17A, GTF3C1, YKT6, CD99, VIM, MTX3, SMAP1, SYTL4, SEC61A1, IGF2BP1, RABGAP1, SLC6A15, EMD, NOP16, RARS1, SEMA4C, DHX57, RPS8, CISD1, FANCD2, SMC2, ZNF598, CEP55, PEX19, PAPOLA, SEPTIN9, ARPIN, CYP51A1, PEX3, NKAPD1, SNRPA1, DTWD2, EI24, DENND4A, PCK2, SEC24B, MIGA1, HAUS6, TMA16, HCFC1, STBD1, MRPL14, NISCH, ATP5F1A, MTARC2, TMEM33, RPL10, ESYT2, PFN1, SH3D19, FAM184A, VDAC2, TBC1D5, GRIPAP1, PDLIM1, HBS1L, VRK2, LSG1, SCAF1, SMC1A, PSMA4, KIF14, NPLOC4, CNN2, TP53BP2, MDN1, UBE4A, HSPA6, SPICE1, TTK, SLC25A5, STUB1, ZW10, LRRC57, LBR, CPT1A, AHCYL1, SURF6, MAP4K4, PHF6, AARS1, MYO9B, VDAC1, AGTPBP1, SYAP1, BCR, USO1, EIF3C, TCERG1, RPS11, USP10, SRP68, ALDH1L2, CCDC88A, JMJD1C, EXOC4, HECTD1, SAR1B, ASCC2, ABCC5, UPF1, FLNC, NIFK, RRP12, TACC1, COIL, TMCO1, RANBP2, LRRC40, VCPIP1, HK1, DLGAP5, RPL11, ESPL1, GBF1, LRRC59, CHML, MICALL1, HACD3, MRTFB, PGRMC2, FHOD1, TPD52L2, SCAMP3, STIP1, MAVS, EBNA1BP2, MTMR6, ACSL3, SF3B1, ASPH, DBNL, ATP5F1B, OXR1, HSPH1, MARCKSL1, ARFIP1, RPL31, WDR11, ARRB2, GGT7, TIPRL, NDC1, RPS29, PTRH2, GPATCH8, VAMP3, RPS5, CAD, TOMM70, NOC3L, JPH1, ADD1, DHCR7, MTHFD1, ELP4, UBE2J1, PRPF6, ARMCX3, MYCBP2, ABCF2, TSC1, RAB6A, H1-10, KIF5B, BBX, SPART, STX12, RPL27, SLC12A2, SBF1, LRTM3, EIF4A1, PLEKHA1, ESYT1, ATP5F1C, MXRA7, SLC4A7, TMEM87A, SLC3A2, GPRASP2, YEATS2, WIPI2, STAU1, FKBP8, TOMM22, PEX1, EPS15L1, BRCA2, PRRC2C, SPCS2, ROCK1, POLR2B, VCL, DDX52, DGKE, CCHCR1, CLU, CALCOCO1, EIF2AK3, ENO1, MYO5A, SGPL1, DVL1, TOX4, PRDX2, NUDCD3, NUMA1, SGO2, STRAP, RPL29, RPL37A, CHP1, DDRGK1, PC, VEZT, PLEKHF1, IFIT5, EVI5, MTMR3, TMF1, RPS2, USP16, DAB2IP, FUNDC2, TEX264, SH3BP1, PDIA3, IARS1, ELOA, H2AC14, SMC4, DNAJB6, NCK1, TXNL1, RPS13, CIAPIN1, DOCK7, SMPD4, PIK3R4, CLMN, CRYBG3, TAOK2, FASN, SON, C9orf72, ANKHD1, KPNA2, AHSA1, FEN1, SPEN, FHIP2A, FLNB, TBK1, FEM1B, TPR, RPS20, CCT3, CPD, SNRPE, MRE11, TGM3, LYAR, DDX39A, COPB1, TANGO6, RPL3, EMSY, ESF1, RPL18, SYNJ2, RABGEF1, EEF1B2, CDK12, VPS13C, DPM1, H1-0, METTL13, SRP9, LEMD3, MCM3, CSDE1, PEX11B, RPS26, CKAP4, FAM114A2, HMOX2, CTNND1, HSPA4L, PDLIM5, MICU1, HSPA9, STIM1, XPO1, MYH9, USP30, AUP1, ELP1, CTTN, RPL14, IARS2, PPIB, PDXDC1, CCT6A, SPAG5, NUP133, YWHAE, LDHB, TMX1, AFAP1, OSBPL11, RPS3, ARL6IP4, DHX29, USP9X, SLC25A13, LRPPRC, PPP6R3, MCCC1, PRDX3, STK39, NAP1L1, RAB10, PCBP2, CYB5B, RPL21, PHGDH, GGA3, SLC7A1, RNASEL, FAF2, SLC25A11, AGAP1, EXOC3, RBSN, TRIP11, ARHGAP1, ITGB6, SFSWAP, PPIA, NECTIN2, MACO1, JUN, NRBF2, AKAP10, ZCCHC17, NSFL1C, HNRNPU, ARFGAP3, H4C1, KIDINS220, SCYL1, TTC1, RPL27A, HSPA8, CCDC43, H1-4, GTPBP4, KTN1, CHERP, GOLGB1, FERMT2, RACK1, PCNA, DDX54, TBC1D20, NCAPG, VAPA, U2SURP, EXD2, TANC2, SPAG9, RABEP1, IPO5, EIF4G3, CDKAL1, GTF2H1, FAU, PRPF8, HK2, NOP56, MAP4, CYFIP2, RPN1, OSBPL9, DHX9, STX5, KNL1, MICU2, CSE1L, TP53I11, DST, TBC1D15, EXOC1, PIK3C2B, NUP88, RPS24, VBP1, LNPEP, DNM1L, TIMM44, LYPLA2, LPCAT1, TRIO, ANKLE2, GABPA, GAK, CACYBP, WDR44, BPTF, RPS9, ARF1, COXFA4, PTPN1, CDC37, SIN3B, ANK2, NCAPD3, WDR41, GNL3, CIP2A, HSP90AA1, WARS1, DDX3X, TMEM135, CNP, RUVBL1, SLC25A10, TBC1D4, TUBA1B, SLC7A5, RABGAP1L, EIF4G1, EIF4H, CEP170, DZIP3, TBC1D9B, DNMBP, HELLS, ARF4, LIN54, LDHA, ANKRD17, ACAP2, NAV1, LONP1, AMOT
Column: elife-45916-supp3.xlsx-Rab8_QL-Gene_NAME

Genes (1231): ARL6IP5, DHCR7, RPL18, DOCK7, CCDC88A, STRAP, SF3B1, WDR77, TRMT10C, PGRMC2, RAP2C, EGFR, PC, DYNC2I1, RPL3, DENND4C, PTDSS1, EIF4G2, SLC25A10, KNL1, DSP, RABEP1, NKAP, TTF1, SERBP1, SLC4A7, LRBA, UBXN4, MTARC1, OSBPL6, RPL6, PPFIA1, DPYSL4, XRN1, HSPA1B, RPS2, SMCR8, FARSA, NOP16, RPL37A, NME2, PGRMC1, SGO2, PA2G4, RPS26, SCAMP3, CTTN, LUC7L2, ARMCX3, DMD, GPATCH8, PES1, RPL21, BPNT1, CHD4, TIMMDC1, VPS13D, HACD3, ADGRL2, VCPIP1, STAT1, PDZD8, SCAMP1, DAXX, AKAP12, RPL4, CEP350, PCBP1, CEPT1, ARHGAP31, CANX, CRKL, RIOK1, EFL1, ALDH1B1, HELLS, PYCR1, NF1, RIF1, ECPAS, COPG1, WDR41, RHOT2, MTFR1, CDC42BPB, FKBP8, RPS27L, SEC24A, SWAP70, IGF2BP1, TFCP2, NAV1, EIF2B4, KIAA0319L, USP5, TOMM20, MACF1, SEC61A1, ACADM, CSDE1, VAPA, CHD2, SPAG5, PDCD5, SPCS2, RNF213, FEN1, VEZT, ATP5MF, CIP2A, PGK1, HSPH1, PDLIM7, SRP9, RAB29, TAF1C, XPO5, SMC1A, STMN2, HCFC1, PRC1, CTPS1, COPB1, LSG1, SMN1, RPS3, ATP1A1, NDUFAF2, VPS13A, TMA16, KLC1, STX18, WDR44, STBD1, RRP1, JPH1, CIAPIN1, UBAP2L, RPN1, UBIAD1, KLRG2, RPS25, PKM, PHB2, UCHL1, CEMIP2, RPL34, RAB10, CHMP2B, OSBPL3, TIPRL, POLR2B, RPL15, RAB9A, SEC62, PIBF1, TYK2, CCT4, USP14, RICTOR, MIEF1, CHERP, H1-2, DCD, PHACTR4, CKAP4, VPS51, LRRC59, LARP1, RPS12, RPS9, TCOF1, BLTP3B, ANKHD1, DDX27, SH3GL1, CENPF, LATS1, DDX18, MAOA, SSR4, SLC3A2, MTMR6, MYO9A, ANKRD26, SCAF1, MICU1, CACHD1, DDX47, DDX10, KIF14, STEEP1, WDR6, LARP4, PALD1, MDN1, HSP90AA1, MAPRE2, AGAP1, RAF1, NPLOC4, SNAP23, ALG13, KIF16B, PEX13, LDHB, DYNC2I2, MRPS12, MAP7D3, SNX3, SYAP1, EEF2, NACA, PRXL2A, TMCC1, PEX14, CCT2, SLC33A1, DDX17, SCRIB, COIL, ANKRD11, PRPF8, GALK1, KPRP, EPHA3, ZFYVE16, CRTC1, ADD3, NOL7, SLC7A5, MARCKS, VAMP4, ARCN1, NECTIN2, IFIT5, VPS54, CD2AP, PEX19, MIF, UNC13B, MYO9B, RPAP3, NUP88, HSPA6, IMMT, DRG1, TCF25, ARFIP2, GNL3L, CYLD, CDIPT, CISD1, DHX9, CISD2, PLS3, OLA1, RPL8, PARP1, IRS2, TPR, CTNND1, NCOR1, PKN2, WDR3, CHML, NUP155, PPIA, TUBB4B, TACC3, PTPN23, RAB11B, GTF3C2, SEC16A, CNOT1, TUBA1B, KIF7, SYNE2, SFSWAP, ROCK1, TTC28, PRPF6, MICU2, UBE2J1, TBC1D5, TCP1, PCNP, TARS2, ITGB1, MTFR2, TUBB4A, TOR1AIP1, RANGAP1, ACOT1, MFF, VKORC1L1, XPOT, VAMP7, TTC4, NUDC, PDXDC1, FAM91A1, ATG3, VWA8, SLC6A8, TRIP13, YEATS2, CDKAL1, MAP4K4, WWOX, SLC26A6, CSNK1E, RAB21, TP53BP2, LRRC57, CLINT1, DHX16, BUB3, FUNDC2, MYO5A, DDX3X, VANGL2, DHX29, DDX41, KPNB1, RPL27A, DIAPH1, NT5C3A, VRK2, SGPL1, HNRNPU, USP7, TNRC6B, CHMP5, PLA2G4A, EEF1B2, PDLIM1, AHNAK, EPHA2, MCCC1, PPP1CB, EGLN1, ATAD1, ARL3, KSR1, ESYT2, RAB1A, WASHC2A, KTN1, AGFG1, HMOX2, POLD1, CKMT1A, MACO1, MMGT1, NOM1, SNX4, RALBP1, H1-10, TANC1, TUFM, NCAPD3, MCL1, LBR, PRDX4, VAMP2, SLC38A2, DST, GAK, MYO10, SDAD1, GPAT4, RPS15A, FAU, BAX, HSD17B12, FLRT3, AMOT, LSR, TRAK1, CACYBP, MUC19, BRAP, MRPL34, WNK1, MYO6, DDX24, DLG1, VMA12, NEK1, RAB11FIP2, IFNGR1, XRCC6, RAD50, ANKLE2, DNAJA2, GIGYF2, SLC25A11, EIF4H, ACBD3, SERPINH1, GAB1, STX5, PPP1CC, CYB5B, ZC3HAV1, DOCK9, TCERG1, NUP214, PICALM, N4BP1, PCNA, SRP72, TUBB, EXD2, H2AC14, RBM39, NSDHL, TBC1D9B, SALL2, FRG1, SLITRK5, ARFIP1, LETM1, NUP153, PRSS3, TANC2, TBR1, CCDC85C, GNL2, HNRNPH1, ENO1, ATP2B1, TFIP11, NEK9, PHF6, SPTAN1, EZR, PLEKHA1, CYB5R1, SLC19A1, SCML2, SDHA, CHD1, AP4E1, SUCLG1, PFAS, HLCS, RPL13, PI4KA, MTX3, PLS1, SNX9, CAD, PI4KB, SNAP29, ST13, PAK4, RPS27A, GCN1, SYNE1, GCC1, ARRB2, IPO5, ERBIN, CASKIN2, ERC1, RAB7A, NDRG1, MAP2K3, MDH2, ADAMTS1, PIP5K1A, RUFY1, KDM3B, HBS1L, ABCF2, FHOD1, SLC1A5, AAK1, MICALL1, RPS10, CNN2, ALS2, THOC2, CHP1, LEMD3, BCL2L13, CFL1, MICAL3, GBF1, GAPVD1, ATPAF1, STK38, TRAPPC9, RPL26, PAPOLA, CDK5RAP2, SSRP1, AP3B1, GCDH, EPS15, SCYL1, RPS20, BBX, IPO7, AGTPBP1, DVL2, ARHGAP1, EHBP1, LLGL1, TIMM50, HACL2, RPAP2, RPL22, EPB41L3, RPL24, TDRKH, CDK12, FAM114A2, VAPB, TMEM87A, GDAP1, CC2D1A, MYO1E, OCRL, RPL29, HIP1, C2CD5, EIF5, KIF11, DNAJB6, DTWD2, TOX4, RPL38, PTPN11, WARS1, TPD52L2, NKAPD1, UBAP2, TTK, UNC45A, EPB41L5, COPG2, RRP1B, HDAC5, CLMN, SLC38A1, SRRM2, GEMIN5, VPS13B, FANCD2, TJP2, OBI1, RTN4, RPL19, BSG, SLC6A9, SEC24B, XPO1, EPB41, RPL26L1, MTHFD1L, RPS13, IDH2, ERCC4, NASP, RARS1, TMCO1, NUCKS1, STK39, TMX1, BTAF1, FANCI, BLM, VCL, PRDX3, IRAK1, SON, SEC61B, MIA3, ZNF281, TMEM9, HK1, SNX2, SCYL2, NCK1, NUDT5, LMAN1, SLC30A1, EIF4B, INF2, EXOC1, EIF4G3, CKAP5, TBL2, TOMM22, SLC30A9, NRDE2, EXOC2, ACTG1, PHGDH, CYB5R3, STIM1, PCBP2, TAOK2, PIP, DNAJB1, ARHGAP21, NAP1L4, NUMBL, DDX54, GOLGB1, SART1, DOCK4, IRS4, CYFIP2, CCT8, ESYT1, INPP5F, TBC1D2B, HSPD1, ZW10, MYCBP2, DIMT1, AKAP9, RPL32, SEMA4C, WAPL, RAB23, SLC39A10, VDAC3, ASPH, FTSJ3, WIPI2, PDLIM4, SMAP1, EIF5B, CAMSAP3, HSPA4, VBP1, RRP12, ARFGAP1, RPLP0, ELP4, H3C1, ARMC10, MTMR1, NAP1L1, MYH9, RAB6A, PRRC2C, AASDHPPT, SRRM1, UTP20, CCDC47, APP, RPL36AL, LAS1L, GTF2I, CLCC1, SPART, ARFGEF1, CORO1B, EMD, RPS14, LDHA, RNF214, HSPA4L, DNAAF2, SPOUT1, HDLBP, SLC16A1, PBXIP1, PPFIBP1, PRDM10, ADD1, RPL23, TJP1, HSP90B1, RPL31, NUMA1, PRPS1, POLR1E, CPNE8, NUMB, KNOP1, OBSL1, RBSN, C17orf75, ZNF207, RPL7A, MAP4, TTF2, SMG7, SLC25A1, STX8, PDLIM5, RBM25, DHX15, NIFK, GTPBP4, ARF1, CPD, TOP1, PSMA4, RPS11, NDUFAF4, RAB3GAP1, UACA, SNX1, PPIB, ATP2A2, AKAP10, OSBPL9, CPSF3, EIF4G1, PDCL, CEP78, TMEM209, ATAD3A, FAF2, ACSL3, PSMD4, NOP58, CHD8, ATG9A, MYBBP1A, JUN, DIAPH3, BOP1, DNM1L, AHSA1, CSTPP1, MARCKSL1, PTPN14, PGAM5, CDC42BPA, DDRGK1, PNPLA6, SSBP1, RPL23A, PLEKHG4, SPAG9, ZNF598, STX10, CENPE, IARS2, WFS1, AHCYL1, ARL6IP4, OSBPL11, DSG2, DGKE, ARGLU1, RPS5, STIP1, AARS1, RPS17, FLNB, SYNJ1, SH3PXD2B, MAP1B, CD99, CHMP4B, PPIG, CAPZB, SAR1B, BUB1B, XIAP, PRAF2, STT3B, GNL3, PLIN3, MTHFD1, PRPF40A, TAB2, TXNL1, ANK3, CEP112, STX12, RBM26, HSPA5, CDK5RAP3, SAP30BP, RAN, RPL35, SRP68, SCFD1, RPS24, RALGAPA1, APBB1, ARHGEF40, RAI14, MRE11, RAB11FIP5, UTRN, TIMM44, TMF1, STMN1, FLNA, IGBP1, ARPIN, MAGED1, DLGAP5, GPRASP2, AKAP17A, CSE1L, TRIP11, PPP6R3, AFDN, MED1, KIF5B, TOM1, PLEKHF1, SNAP47, RPL17, PTPN1, AAMDC, LRRFIP1, PTRH2, SMAP2, HM13, VCP, SPEN, RAPGEF6, ANO10, SURF6, ELOA, DNAJC7, SLC7A11, SBF1, HNRNPA1, INPPL1, NTPCR, SEC22B, DDX52, CNN3, SPICE1, LTN1, MTDH, POLD3, RPS23, FAM184A, EIF5A, SMC4, SUGT1, C9orf72, ERAL1, LNPEP, OCIAD1, ZMYM1, ANKRD27, APC, SEC63, TOMM70, CRK, DSC2, MSH6, ARF4, RPS18, UBE2M, VPS13C, SYNJ2, H1-0, AURKAIP1, PSEN1, LYAR, DAB2IP, EIF3A, RPL36, PTPMT1, BNIP3, RABL3, HNRNPK, CCDC59, MAVS, YKT6, CYB5A, ABCC5, CEP170, CAMSAP2, CCT6A, PTPN13, RPL7, USP15, RPS3A, PASK, SLC5A3, PRDX6, NOTCH2, MLX, HNRNPA2B1, PLCH1, HGS, ZNF318, CHMP7, TES, SH3D19, DENND4A, USP32, UBE4A, GGA3, CPT1A, NEK4, GARRE1, RRBP1, DDX39A, TTC1, RPL11, PLEKHA5, HSP90AB1, BCOR, RASAL2, DOCK6, CYP51A1, RBMX2, VAMP3, AHNAK2, LARS1, ARHGAP35, BSDC1, UFL1, TNIK, KIF15, C1orf35, ASPM, RFC3, BCAS3, ARFGEF2, C11orf98, NONO, USP30, RPS27, OSBPL8, ATG2B, USP10, CALD1, TTC3, IQSEC1, CLGN, AUP1, NOP56, TMEM109, PLD6, PIK3C2A, RPS8, ARL1, VDAC2, NAT10, SLIT2, WDR11, GOLGA4, OAT, RPS29, HNRNPD, CXADR, LRTM3, EBNA1BP2, DVL1, CCDC43, RAB11FIP1, CBR1, PEX11B, TAGLN2, PIK3C2B, SNRNP200, RPL28, PDHB, ACBD5, PRRC2A, USO1, EEF1G, KIRREL1, DHRS7, KPNA2, RANBP2, LUC7L3, RB1CC1, SMPD4, NISCH, PEX3, EMC8, DVL3, KIAA1671, YTHDC2, LRPPRC, RPS7, GOLGA3, EXOC3, PRP4K, ITSN2, RABGAP1, RPL10, EPB41L2, KIDINS220, RAB2A, GPATCH4, OGT, PIH1D1, GAPDH, PLEC, MIGA1, HSPA9, CCT5, SNX14, ALDH3A2, JAK1, ARHGAP32, RNF138, RBFA, NDE1, RPL36A, CSNK2A2, PCCA, TRIO, PCNT, MRPL14, SAR1A, CDK5, ACAT1, SLC7A1, TBC1D4, JUP, RAPH1, GRIPAP1, PRKD3, MPRIP, TSC1, SLC25A3, ZNF512, TUT7, CDC37, C1orf198, HSPA8, ZCCHC17, METTL13, C2CD2L, POLR2A, ALDOA, PRKAR2A, PHF8, FKBP4, RPS4X, EEFSEC, SLC12A2, FMNL3, EMSY, NOC2L, ARHGAP23, STIM2, NDC1, CEP135, TP53I11, NECTIN3, USP9X, TMEM135, FNDC3A, COXFA4, TIAM1, MCM4, SLC6A15, ITGB6, PABPC1, UPF1, GART, LYZ, SNX13, MTX2, HAUS6, EIF4A1, RABL6, FAM171B, TUBB6, CKB, MXRA7, TMPO, TMEM33, TEX264, MTARC2, GOLGA2, MRTFB, POR, YTHDF2, ANKS1A, HK2, CDCA3, PARD3, PDAP1, PHLDB2, ELAC2, RPSA, USP33, CAAP1, UBA1, NME1, UNC5B, ANXA2, SNRPE, FASN, VAT1, GCC2, RNASEL, GTF2H2C, AFG3L2, SND1, TFRC, TFAM, NSA2, PYGL, ARFGAP3, PRDX2, DNMBP, PHLDB3, EPS15L1, GULP1, RSBN1L, MCAM, KIF13B, RCC2, PRUNE1, RPS16, TBC1D10B, ROCK2, HUWE1, GOLGA5, GORASP2, DBNL, H1-4, ATP5F1C, PFN1, SRPRA, FERMT2, EXOC4, TBC1D15, RAPGEF2, RACK1, HPS3, RANBP3, RAB3GAP2, DNAJC1, SF1, SIPA1L2, SEPTIN9, NUCLEOLIN, IGF2R, STAT3, RUVBL1, SLC12A7, KIF1C, PREB, FHL1, TECR, HELZ, SMC2, SIN3B, TRIM9, CDV3, NFXL1, KDM5A, RPL27, PRR11, LYPLA2, DIS3, MCM3, NPM1, EPRS1, MAP3K21, SLK, PEAK1, TSC2, SPDL1, NOC3L, TUBA1A, ETFA, RANBP1, ALDH18A1, LIMD1, SSR1, AGK, PAICS, BICD2, VANGL1, YWHAQ, MARK2, CNP, PRKCD, HSPE1, LPCAT1, NOP9, TLN1, GPAT3, ATXN2L, YWHAE, CCT3, ERCC6L, ZYX, TEX2, BLTP3A, CBL, DCP1A, STX6, U2SURP, TMCC3, PRDX1, SLC1A3, RPS6, SMARCA4, MAGED2, SRPRB, ANKRD17, UBE2O, PRKDC, TACC1, NSFL1C, ZC3H11A, SLC25A46, EIF3G, CAMLG, GPRIN1, EFHD2, RAB33B, STEAP3, SLC30A6, PEX1, SEC23IP, GTF2H1, PAM16, TANGO6, DPM1, MON2
Column: elife-45916-supp3.xlsx-Rab9_QL-Gene_NAME

Genes (1039): PLEKHF1, HERC1, ROCK1, RABGEF1, HYOU1, HSPA5, ST13, RPS29, RPL19, DYNC1H1, EIF4H, SPEN, PDHB, GORASP2, CENPF, PFAS, ARHGEF10L, RANBP2, COPA, ESYT2, LDHA, RAB6A, SLC33A1, NUMA1, NDUFAF4, GOLGB1, PFN1, AKAP12, HUWE1, RABGAP1, RPS19, CBL, TXNL1, PEX13, BCL2L13, DDX52, NFXL1, RPL28, PIH1D1, UBXN4, C11orf98, SMC4, ALDH3A2, OXR1, SLC19A1, IPO9, MYO1E, GEMIN5, SERBP1, CISD2, ARHGEF12, FANCD2, NUCLEOLIN, GAB1, EXOC6B, PHF6, GPATCH4, WNK1, UBE2O, UNC45A, CHD6, MAOA, EMD, RANBP3, USP9X, PRKD3, CAAP1, PRPF40A, CYLD, HSPD1, SLC6A15, MTMR3, RAB5A, LRBA, FHOD1, FASN, PPIG, ALDH1L2, POLR2B, KANK2, RAB23, NAP1L4, HNRNPA2B1, PLCH1, PPIF, ARL3, SLITRK5, OCIAD1, DSG1, KIF7, FERMT2, CNN2, FANCI, ZFYVE16, RAB11FIP1, RPS14, RPL23A, TIMM50, LYPLA2, FKBP4, HSPA1B, MTFR2, POLD1, CEP78, RPL29, UTRN, ATAD1, RAPGEF2, LAS1L, MTMR1, PRR11, H1-4, ARL6IP5, GTF3C2, GCN1, PTPN14, LRPPRC, ACBD5, TSC2, MCCC1, ALG13, XRN1, IRS4, GART, FRG1, NUMB, IGF2R, VCL, AHNAK2, H1-10, STIP1, RACK1, SEC23IP, MTHFD1L, EEF2, PCNT, ALMS1, EIF5, TFIP11, AASDHPPT, SYNJ1, CDK5RAP2, EPB41L5, DAB2IP, ZNF318, CLCC1, PRDX1, NFRKB, SPOUT1, RPL35, POR, TTC4, UBAP2, CDK12, CNN3, GPRIN1, COXFA4, ADAMTS1, TOR1AIP1, PGRMC2, BBX, RAB11FIP2, RPS18, TUBB, HGS, SYNE1, SPART, RAD50, NPM1, ENO1, AKAP10, RPS6, HK1, COPB1, PRKDC, WAPL, MTDH, SPICE1, HMOX2, WDFY3, NOTCH2, EPHA2, BOP1, PRPF8, TMPO, EZR, DNAJB1, DDX3X, MAP4K4, STAU1, VWA8, IPO5, DENND4C, EIF3G, MRE11, AP3B1, CPD, PRSS3, CACYBP, IARS1, USP10, JPH1, YEATS2, PPP1R12A, AGFG1, PNPLA6, USP33, RAB3GAP2, ACSL3, CHML, RANGAP1, LBR, TPR, DCP1A, WDR3, OSBPL8, MIA3, UNC5B, TBL2, NCAPG, ANKS1A, WDR6, HACL2, C2CD5, CYP51A1, RPL27A, GOLGA5, ZBTB33, LARP4, RRP12, ARHGAP1, NEMF, EFL1, RPL13, NF1, RPL36AL, REPS1, MDN1, NUP107, WASHC2A, SEC61A1, SLC4A7, RAB8A, CLASP2, BRAP, TBC1D4, CPT1A, ABCC5, MYH9, LUC7L2, NUP153, ANKRD27, EPB41L3, EBNA1BP2, TNRC6B, CHD8, DDX27, EIF4G1, TIMMDC1, RPL22, EPB41L2, RABL3, SH3GL1, AHCTF1, GOLGA3, PSMD1, HLCS, TJP1, STAT3, UBAP2L, PDIA4, AHSA1, ITGB6, ARL6IP4, SNX29, WDR44, TBC1D9B, IBTK, SPCS2, CLASP1, TFCP2, BAX, EVI5, RPL17, TEX264, CSTPP1, HM13, PRRC2A, SLC38A2, IRAK1, NOC3L, ALDH18A1, AAK1, SCYL2, SEMA4C, CKAP4, ELP4, USO1, WDR41, HSPA8, EIF3A, RPS2, PDCL, MFF, YTHDC2, SSR4, EXOC1, AGAP1, MAP7D3, ARRB2, ARPIN, SSBP1, HSP90AA1, FAM135A, SND1, IMMT, RRP1, RPL26, MLX, RAB21, ECD, MYO9A, VPS13D, BUB1B, TIPRL, ERC2, PTPN23, OCRL, PCNP, SLC6A8, KIF1C, RPL27, PIK3C2B, ATG2B, SEC61B, ANKHD1, ATAD3A, SNAP29, TEX2, ZC3H7A, ABCF1, UNC13B, RPS27, SLC38A1, WWOX, BPNT1, COPB2, NOP16, ATP5F1B, ZNF512, PPIB, MYO5C, NSDHL, ERC1, PLA2G4A, H3C1, CIP2A, BSDC1, STAT1, NAT10, SNX1, MARCKS, PRUNE1, HK2, PPFIBP1, EPS15, PLD6, DNAJC7, MCAM, KIAA1671, RPS9, GIGYF2, UBE2M, DNM1L, PEX16, CNP, SLC30A6, MSH6, NAP1L1, PSMA4, RAN, STIM1, ZMYM1, PHF8, HECTD1, G3BP1, BCR, EXOC2, RPL11, RPS26, MXRA7, HEATR5A, VPS54, HDAC5, CHD4, EXD2, EIF4B, SEC24B, PRDX2, POLR3A, CCDC43, NOM1, RPS16, ESYT1, KSR1, IGBP1, DIS3, OPHN1, BTAF1, CISD1, NOP58, EIF2AK3, LNPEP, ARCN1, AP2B1, MTHFD1, NUP155, JMJD1C, SYAP1, ERCC4, CAD, NCOR1, RASAL2, ERCC6L, PEAK1, MTX2, TIMM44, FGD1, JAK1, SLC1A5, CLMN, SF3B1, TRIO, AKAP17A, RBM25, TACC3, ACBD3, AGK, PPP1R37, GPAM, ARFGAP1, CCDC47, RRP1B, ARL1, FUNDC2, KTN1, NPLOC4, AUP1, EPB41, NAV1, TAGLN2, RAB9A, STK38, SBF1, NTPCR, ACOT1, CEP250, PLEKHA1, TBC1D10B, VBP1, INPPL1, DPM1, H1-0, STX5, NUDT5, RPS25, ANKRD26, PLEKHG4, MYO6, CHMP5, RPL34, SRRM2, ANXA2, TUBA1B, DOCK11, VPS13C, PGRMC1, RSBN1L, THOC2, HSPA6, OSBPL11, NOP56, GDAP1, DIAPH3, AP3D1, GAPDH, RTN4, ANKRD50, HSPA4L, IPO7, EXOC4, BLTP3B, MTARC1, KNL1, TCOF1, PC, SRRM1, ZC3HAV1, MAP4K5, CCT8, SLIT2, TSC1, HSP90AB1, XPOT, MRPL14, VPS13B, MYO9B, TUT4, GNL2, TDRKH, RAB7A, SCRIB, C17orf75, NCOA7, LARS1, GOLGA2, GNL3L, LDHB, STEEP1, RPS11, DSP, TTF1, PPFIA1, TBC1D23, RPL10, FMNL3, VPS51, PARP1, UPF1, DDX10, ROCK2, GAK, CRYBG3, CNOT1, SPECC1L, TP53BP2, CCT5, UBA1, CDV3, MYO10, USP30, PASK, TP53I11, IRS2, DOCK7, CASKIN2, SURF6, GPAT4, OLA1, PRRC2C, LARS2, ETFA, PEX19, WIPI2, MIEF1, MAP4K3, DNA2, ATP2B1, RUVBL1, CEP350, RAB1A, MCM3, PDLIM5, RPL36A, RICTOR, STK39, CDC37, LARP1, RBSN, MTX3, RPS3, MICALL1, ANKRD17, AKAP13, RANBP1, MIGA1, STT3B, APBB1, MAGED2, CALCOCO1, EIF4A1, ASCC3, SLC12A2, TUBA1A, PRKAR2A, PRDX4, SEC22B, EXOC3, CPNE8, NRDE2, SLC25A3, NBR1, KIF15, RPN1, TMA16, AHNAK, CLTC, RPS4X, KPRP, EIF4G3, SDAD1, FHL1, VAMP3, SON, FLNB, DBNL, LRTM3, PIK3C2A, CEP135, TTC3, EXOC5, FAF2, AFDN, RPS27L, MICAL3, VPS13A, VCP, UBE4A, NDUFA8, UBE2J1, TMF1, RIF1, PCBP2, ABCD3, ARMCX3, BRIP1, FLNA, RABEP1, UTP20, TCP1, PKN2, TBC1D5, MRTFB, MCL1, EIF3B, CD99, DLGAP5, HBS1L, PELO, NAA50, MAPRE2, DHX29, DCTN1, EHBP1, HSPA9, DYNC2I1, CTTN, PDZD8, RAPGEF6, TOMM70, SRPRA, NME1, CEP170, CC2D1A, CTNND1, DHX9, ELP1, BIRC6, TNIK, PSMD4, DHX15, PRPF6, RPL6, SLC25A1, RPS27A, SLC30A9, PIK3R4, KIF5B, C1orf35, FNDC3A, DDX24, AARS1, HELZ, BSG, KIF13B, TJP2, ATP2A2, ARHGEF40, CHM, TANC1, RPS13, BNIP3, PLEKHA5, WDR7, PTPN13, RAB3GAP1, EXOC6, SCYL1, VIM, TRIM9, ZC3H11A, HNRNPA1, PI4KA, TUFM, NASP, SYNJ2, GPRASP2, LARP4B, MICU1, PHACTR4, YKT6, DNMBP, ZCCHC17, SLK, TAOK2, SLC25A46, TMEM87A, NCAPD3, SRP68, NUP214, RIOK1, PDCD5, MUC19, PHGDH, HDLBP, RPL18, PEX3, H2AC14, OPTN, LIMD1, RHOT2, NDC1, NISCH, RPAP3, PCBP1, RAB3D, HSPA4, TCERG1, SLC25A5, MTARC2, PHLDB2, RPS23, CAMSAP1, PCMT1, CAMLG, DDRGK1, KDM5A, TANC2, RNF213, MYH10, OSBPL9, PTPN1, GNL3, RPL38, SMG7, PTDSS1, PEX11B, TANGO6, IFIT5, EPRS1, GBF1, XIAP, PHB2, TAB2, RPL23, UACA, DGKE, NCK1, SLC26A6, AKAP9, RPS15A, GGA3, DIAPH1, TOX4, AIFM1, STX12, NSFL1C, S100A8, SLC25A6, KIF13A, LEMD3, WDR11, CEPT1, TBC1D2B, PALD1, BPTF, ATPAF1, CDKAL1, MRPS12, PTK2, RRBP1, RBM26, AMOT, ATXN2L, PEX1, HCFC1, LTN1, COPG1, GTF2I, SMPD4, CLPB, NUDC, ATP5F1C, DDX54, RAB11B, MAP4, BAG3, CFL1, CIAPIN1, GTF2H1, LONP1, EIF4ENIF1, NCAPH, MYO5A, TLN2, RABGAP1L, TBR1, RPL26L1, SUGT1, DSG2, FAM91A1, ITGB1, TTF2, TTK, PDLIM1, SGO2, ZYX, RAI14, AGTPBP1, ASPH, ZNF598, PAPOLA, AKAP1, ATP1A1, LUZP1, TYK2, BLTP3A, PPIA, HNRNPU, KPNB1, SLC3A2, RPL37A, MPRIP, MARCKSL1, GCC2, RB1CC1, SEC16A, NDUFAF2, CRK, PCCA, PKM, CSE1L, DLG1, HAUS6, RPL24, PPP6R3, RAB29, HNRNPK, DVL2, CALD1, LYAR, PLS3, MRPL34, RAB11FIP5, SALL2, SPAG5, RPS3A, RAPH1, CLINT1, LRRC57, GARRE1, SNRNP200, XPO5, DST, FLNC, CNOT12, RAP2C, RPL32, USP15, SNAP47, RABL6, PRKCD, NEK9, KNOP1, SEC62, RPL36, EXOC7, DCD, PDXDC1, COPG2, LRRFIP1, RNF123, GTF3C1, N4BP1, SYNE2, DENND4A, CEP85, RALGAPB, SRPRB, TMX1, PEX14, BOD1L1, ARF4, CANX, DDX18, ADD1, RPL8, CCDC88A, MTFR1, SEC24A, NACA, GOLGA4, CDK5RAP3, ARFGEF2, EIF5A, TBC1D8B, SART1, CDC42BPA, SH3RF1, TRIP11, STMN2, MACO1, PIP5K1A, TFRC, TOMM22, ATP5F1A, EFTUD2, VCPIP1, SPAG9, RAB10, KIF14, CHMP2B, SMC1A, KPNA2, SNRPE, HSP90B1, RPS8, DAXX, SERPINB12, NCDN, FKBP8, AGAP3, RAP1GDS1, PDLIM4, POLR2A, EMSY, VEZT, RALGAPA1, ELOA, KIF11, HACD3, ANKLE2, MTR, ASPM, IQSEC1, TECR, SSR1, DIAPH2, CSDE1, USP5, ACACA, IARS2, VAPB, MYBBP1A, TLN1, UBIAD1, NCAPG2, USP14, TTC28, PREB, MTMR6, MYO18A, TOM1, LETM1, HSPE1, CYB5R1, GRIPAP1, ANK3, VDAC1, STMN1, INPP5F, RPS5, H1-2, SH3PXD2B, EIF5B, TOP1, FAM184A, SGPL1, EPS15L1, FAU, CENPE, PI4KB, TMEM135, SAR1B, WARS1, ACAT1, RUFY1, ARF1, DVL3, MAP1B, PRDX3, ARMC10, TMEM109, DNAJA2, CYB5B, CORO1B, KIAA0319L, SLC7A5, BICD1, MAGED1, MYCBP2, RPS24, ARHGAP21, BICD2, YARS1, EFHD2, MACF1, MAVS, DVL1, CRKL, RPL21, LRRC59, NME2, DNAJC6, AFG3L2, NKAP, RPS20, SMCR8, RPS12, CCDC59, OSBPL3, TUBB4B, HSPH1, CD2AP, DHCR7, CKAP5, CTPS1, FTSJ3, GAPVD1, ARHGEF10, CHMP7, NONO, TRAP1, OGT, TACC1, EIF4G2, TBC1D15, TRIM28, OSBPL6
Column: elife-45916-supp3.xlsx-Rab10_QL-Gene_NAME

Paper: PMC6639074 (part 3 of 7)
